Source: Rummagene, which extracts columns of genes from supplementary tables. Genes are given as human symbols even where the study used another organism, and not in the table's order.

Genes (5): SLC40A1, SLC6A3, GRHL3, PDLIM5, SYNM
Column: 44220_2025_523_MOESM1_ESM.pdf-8-Unnamed_0; 44220_2025_523_MOESM1_ESM.pdf-38-Unnamed_0; 44220_2025_523_MOESM1_ESM.pdf-38-Unnamed_4; 44220_2025_523_MOESM1_ESM.pdf-39-Unnamed_2; 44220_2025_523_MOESM1_ESM.pdf-40-Unnamed_2

Paper: PMC12705459
